Source: Rummagene, which extracts columns of genes from supplementary tables. Genes are given as human symbols even where the study used another organism, and not in the table's order.

Genes (21): CYP3A5 IL6 CYP2C9 CYP2C8 SOD2 IL10 CETP SLCO1B1 GSTM5 TNF APOA1 PON1 GSTP1 VEGFA EGFL7 MYH7B ABCC2 CYP3A4 LPL SREBF2 HMGCR
Column: ijms-23-05617.nxml--Locus
Caption: treated with statins from at least one year (STAT cohort). Results are summarized in **Table 4**  Association analyses between polymorphisms and lipid profile in 302 subjects with dyslipidemia on statin lipid-lowering therapy (STAT cohort)GeneMYH7BmiR-499aCETPCYP2C9IL-6ABCC2PON1IL-10VEGFA

Genes (8): PON1 MYH7B CETP ABCC2 VEGFA CYP2C9 IL10 IL6
Column: ijms-23-05617.nxml--Unnamed_1

Paper: PMC9145435
